Paper: PMC10888887 (part 2 of 4)
Gene lists read by software from the paper's tables and supplementary files (Rummagene). Names were converted to human gene symbols, whatever the organism studied; row order is not kept.

Column: media-3.xlsx-cd56_nk-Cluster-Unnamed_0
Genes (1710): AAK1, AAMP, AASDHPPT, AATF, ABCF1, ABHD12, ABHD14A, ABHD17A, ABHD3, ABI1, ABI3, ABRACL, ABT1, ACAA2, ACADS, ACAP2, ACIN1, ACO2, ACSF3, ACTN4, ACTR1A, ACTR2, ACTR3, ACTR6, ADA, ADAM10, ADAR, ADD1, ADD3, ADGRG1, ADH5, ADSS2, AFF4, AGGF1, AGPAT1, AGTRAP, AHNAK, AHSA1, AIFM1, AIMP2, AK5, AKAP13, AKAP17A, AKAP7, AKAP8L, AKAP9, AKIRIN2, AKR1B1, AKR1C3, AKR7A2, AKT2, ALDH9A1, ALG8, ALKBH3, ALKBH4, AMZ2, ANAPC10, ANAPC13, ANAPC2, ANKRD11, ANKRD12, ANKRD44, ANKRD54, ANP32A, ANP32E, ANTKMT, ANXA4, ANXA6, AOAH, AP2A1, AP2B1, AP2M1, AP3D1, APBA2, APEH, API5, APMAP, APOBEC3C, APOBEC3G, APOL6, ARB2A, ARCN1, ARF6, ARFGAP2, ARFGAP3, ARHGAP25, ARHGAP27, ARHGAP30, ARHGAP9, ARHGEF3, ARID1A, ARID4B, ARID5A, ARIH2, ARL4C, ARL6IP1, ARL6IP5, ARMC1, ARMC7, ARMC8, ARPC4, ARPC5L, ARPP19, ARRDC2, ASB1, ASB8, ASCC2, ASL, ASMTL, ASNSD1, ATAD1, ATG12, ATG13, ATG4B, ATG4D, ATM, ATOX1, ATP1B3, ATP5ME, ATP6AP2, ATP6V0D1, ATP6V1D, ATRX, ATXN10, ATXN7L3B, AZIN1, B3GALT4, BACC1, BANF1, BATF, BAX, BAZ1A, BAZ1B, BAZ2A, BBC3, BCAP29, BCAS2, BCL2L1, BCL2L12, BCL7C, BCLAF1, BDH2, BDP1, BECN1, BET1, BHLHE40, BIN2, BIRC2, BIRC6, BLOC1S1, BLOC1S5, BNIP2, BNIP3, BOLA3, BPGM, BPTF, BRD10, BRD4, BRD7, BRD9, BRK1, BRMS1, BROX, BSDC1, BSG, BTN2A1, BTN3A1, BTN3A2, BTN3A3, BUB3, C11orf21, C12orf57, C12orf75, C14orf119, C15orf61, C18orf21, C18orf32, C19orf12, C19orf25, C1D, C1GALT1, C1orf122, C1orf174, C1orf21, C1orf35, C1orf52, C22orf39, C3orf38, C5orf15, C5orf24, C6orf136, C6orf47, C6orf62, C6orf89, C8orf33, C9orf78, C9orf85, CA5B, CAB39, CACYBP, CALCOCO2, CALHM2, CALR, CANX, CAPN1, CAPN2, CARD16, CARD8, CARHSP1, CASP1, CASP4, CASP8, CAST, CBFB, CBR4, CCAR2, CCDC107, CCDC12, CCDC137, CCDC159, CCDC18, CCDC186, CCDC28B, CCDC43, CCDC47, CCDC69, CCDC82, CCDC88C, CCDC97, CCL3, CCM2, CCNH, CCNK, CCNL1, CCNQ, CCPG1, CCSER2, CCT7, CCZ1, CD151, CD160, CD247, CD2BP2, CD300A, CD320, CD46, CD47, CD58, CD69, CD7, CD81, CD96, CDC42, CDC42EP3, CDC42SE1, CDC50A, CDC5L, CDC73, CDIP1, CDK11A, CDK11B, CDK12, CDK9, CDKN2AIP, CDKN2D, CDPF1, CDV3, CEBPG, CEBPZ, CEBPZOS, CENPC, CENPK, CEP350, CEP78, CEP85L, CERS4, CFAP20, CFAP97, CFLAR, CGGBP1, CHCHD5, CHD1, CHD3, CHD6, CHD9, CHIC2, CHKB, CHMP1A, CHMP2A, CHMP2B, CHMP4A, CHMP4B, CHMP5, CHMP6, CHORDC1, CHRNB1, CHST12, CHURC1, CIAO1, CIAPIN1, CIRSR, CISD1, CISD3, CKS1B, CLDND1, CLEC2B, CLIC3, CLINT1, CLK1, CMC1, CMTM6, CNDP2, CNIH4, CNOT1, CNOT11, CNOT2, CNOT4, CNOT6L, CNOT8, COA5, COG4, COMMD1, COMMD10, COMMD2, COMMD4, COMMD5, COMMD8, COMMD9, COMTD1, COPB2, COPS8, COPZ1, COQ10B, COQ7, COX16, COX17, COX19, COX20, COX7B, CPNE1, CPNE3, CRBN, CREB3, CREBRF, CRELD1, CRELD2, CREM, CSK, CSNK1D, CSNK1G2, CSNK2A1, CST7, CSTB, CSTF3, CTBP1, CTBS, CTCF, CTR9, CTSC, CTSD, CTSW, CUEDC2, CUL1, CUL3, CUL4A, CUTC, CUX1, CWF19L2, CXXC5, CYB561D2, CYB5A, CYB5B, CYB5D2, CYFIP2, CYRIB, CYTH1, CYTH4, CZIB, DAPK3, DAZAP1, DAZAP2, DCAF11, DCAF15, DCAF5, DCAF8, DCP2, DCPH1, DCPS, DCTD, DDA1, DDX18, DDX19B, DDX23, DDX24, DDX27, DDX28, DDX39A, DDX39B, DDX3X, DDX42, DDX46, DDX49, DDX52, DDX55, DDX6, DECR1, DEDD2, DEF6, DENND10, DENND1C, DENND2D, DERL1, DERL2, DGLUCY, DGUOK, DHPS, DHRS7, DHX36, DIAPH1, DIDO1, DIP2A, DLGAP4, DLST, DNAAF2, DNAJA2, DNAJB14, DNAJB6, DNAJC21, DNAJC8, DNASE2, DNM2, DNMT1, DNTTIP2, DOCK10, DOCK8, DOK1, DOK2, DPF2, DPH3, DPM1, DPM2, DPM3, DPP3, DR1, DRC8, DRG2, DSTN, DTNBP1, DUSP11, DUSP28, DYNC1I2, E2F4, EBP, ECI1, EFCAB14, EFHD2, EHD1, EHMT1, EIF2AK2, EIF2B1, EIF2B2, EIF2S1, EIF3G, EIF3J, EIF4A3, EIF4E, EIF4EBP2, EIF4G1, EIF5, EIF5A, EIF6, ELF2, ELMOD3, ELOC, ELOVL1, ELOVL5, ELP5, ELP6, EMC7, EOLA2, EPB41, EPC1, EPM2AIP1, EPS15, EPS15L1, EPS8L2, ERBIN, ERCC5, ERGIC1, ERGIC2, ERH, ERN1, ERO1B, ERP44, ERV3-1, ESF1, ESYT1, ESYT2, ETNK1, ETS1, EVI2B, EXOC4, EXOC5, EXOSC4, EXOSC6, EXOSC7, FAABTP, FAM107B, FAM111A, FAM120AOS, FAM133B, FAM204A, FAM219B, FAM228B, FAM32A, FAM3C, FAM50A, FAM78A, FBXL5, FBXO3, FBXO32, FBXO34, FBXO44, FBXO7, FBXO9, FBXW2, FBXW5, FCGR3A, FCRL6, FDFT1, FDPS, FEZ2, FGFBP2, FGR, FHIP1B, FHL3, FIBP, FIP1L1, FKBP2, FKBP3, FLOT1, FMC1-LUC7L2, FMNL1, FOXN3, FRAT2, FRG1, FRMD8, FTSJ1, FTSJ3, FUBP1, FXYD7, FYN, FYRD1, FYTTD1, G3BP2, G6PD, GADD45B, GAK, GALNT11, GANAB, GBP2, GBP5, GCC2, GCH1, GCHFR, GCLM, GDE1, GEMIN7, GGA1, GGCX, GGPS1, GHITM, GIMAP6, GIPC1, GLG1, GLIPR2, GLO1, GLRX, GLRX5, GLT8D1, GLUD1, GMCL1, GMIP, GMPPA, GMPS, GNAI2, GNAI3, GNG2, GNL1, GNLY, GNPTAB, GNPTG, GOLGA4, GOLGA7, GOLGB1, GOLM2, GOLT1B, GON4L, GON7, GOPC, GPAA1, GPATCH8, GPBP1, GPBP1L1, GPKOW, GPN1, GPR108, GPR18, GPR65, GPS1, GPS2, GRB2, GSAP, GSDMD, GTF2A2, GTF2H5, GTF3C5, GTPBP4, GYG1, GZMA, GZMB, GZMH, GZMM, H1-10, H1-4, H2AC17, H2AC20, H2AC8, H2AJ, H2AX, H2BC21, H2BC5, HACD3, HACD4, HAT1, HAUS1, HBP1, HCST, HDAC10, HDDC2, HDGF, HECTD1, HELZ, HENMT1, HERC2, HERC4, HERPUD2, HEXB, HEXIM1, HIGD1A, HIRIP3, HLA-E, HLA-F, HM13, HMBOX1, HMCES, HMGN2, HMOX2, HNRNPA3, HNRNPD, HNRNPH2, HNRNPL, HNRNPUL1, HP1BP3, HPF1, HPS1, HRAS, HSBP1L1, HSCB, HSH2D, HSPA14, HUWE1, IARS2, ICAM2, IDI1, IDNK, IDS, IER5, IFI16, IFI27L2, IFI35, IFITM1, IFITM2, IFNAR1, IFNAR2, IFNGR1, IFRD2, IFT25, IFT52, IL12RB1, IL16, IL27RA, IL2RB, IL2RG, ILK, ILKAP, IMMP1L, IMPDH1, ING1, ING3, INPP5D, INPP5K, INSIG1, INTS12, INTS15, INTS6, IP6K1, IQGAP1, IQGAP2, IRAG2, IRAK4, IRF1, ISCA1, ISCA2, ISG20L2, ITGAL, ITGB1, ITGB2, ITSN2, IVD, JADE1, JADE2, JAK1, JKAMP, JMJD6, JOSD1, JOSD2, JUN, KANSL2, KAT6A, KATNA1, KCNAB2, KDM2A, KDM5A, KEAP1, KGD4, KIAA1143, KIF2A, KIF5B, KIN, KLF2, KLHDC4, KLHL24, KLRB1, KLRC1, KLRD1, KLRF1, KLRG1, KMT2C, KMT2E, KNOP1, KPNB1, KRAS, KRCC1, KRIT1, KRTCAP2, LACTB2, LAIR1, LAIR2, LAMP1, LARP7, LASP1, LAT2, LBH, LCP1, LCP2, LIPA, LIPT1, LITAF, LMAN2, LMBRD1, LNPEP, LPAR6, LPCAT1, LPIN1, LPXN, LRIF1, LRP10, LSM1, LSM3, LSM5, LTB4R, LUZP1, LYAR, LYN, LYST, M6PR, MACF1, MAD2L2, MAF1, MAGEF1, MAGOH, MALT1, MAN1A2, MAP1LC3B, MAP2K1, MAP2K2, MAP2K3, MAP2K7, MAP3K8, MAP7D1, MAPK1, MAPK13, MAPK14, MAPKAP1, MAPRE2, MARCHF2, MARCHF7, MARK3, MAT2B, MATK, MBNL1, MBP, MCM3, MCMBP, MCTS1, MDM4, ME2, MEA1, MECP2, MED10, MED27, MED29, MED4, MED6, MEI1, MEPCE, MESD, METAP1, METTL18, MFF, MFSD11, MGAT1, MGAT4A, MGME1, MIA3, MIB2, MICOS10, MICU2, MIEN1, MIER1, MIF4GD, MIS12, MIS18BP1, MKKS, MKNK1, MLEC, MLLT11, MLLT6, MLX, MMAB, MMP24OS, MNAT1, MOB1A, MOB4, MOCS2, MPHOSPH10, MPPE1, MRPL1, MRPL10, MRPL13, MRPL14, MRPL19, MRPL22, MRPL28, MRPL33, MRPL42, MRPL53, MRPS10, MRPS11, MRPS28, MRPS5, MRPS6, MSN, MT-ND4L, MT1X, MTF2, MTIF3, MTSS1, MVD, MYCBP, MYH9, MYL12A, MYLIP, MYO1G, MYOM2, MZT1, N4BP2L2, NAA15, NAA16, NAA38, NAALADL1, NABP2, NAP1L4, NARF, NBR1, NCBP2AS2, NCBP3, NCKAP1L, NCOA4, NCR3, NDE1, NDRG3, NDUFA12, NDUFA2, NDUFA3, NDUFA5, NDUFA6, NDUFAF1, NDUFS1, NEMF, NEU1, NFATC2IP, NFATC3, NFKBIB, NFYB, NHERF1, NHLRC3, NIPA2, NIPBL, NKAP, NKG7, NLRP1, NPRL2, NPRL3, NQO2, NR3C1, NR4A2, NRBF2, NRDC, NSD1, NSL1, NSRP1, NUB1, NUCB1, NUCKS1, NUP107, NUP210, NUP42, NUP88, NUP93, OAT, OCEL1, OFD1, OGA, OGG1, OGT, OPTN, ORAI1, ORAI2, ORC4, ORMDL1, ORMDL2, OSTF1, OSTM1, OTUD5, OTULINL, P2RY8, PABIR1, PABIR2, PAFAH1B1, PAIP2, PAK2, PANK2, PARP14, PARP8, PATL2, PAXX, PBDC1, PBRM1, PCID2, PCIF1, PCM1, PCMTD1, PCNA, PCSK7, PCYT2, PDCD10, PDCL, PDHB, PDIA3, PDRG1, PDXK, PDZD11, PET100, PEX19, PEX2, PEX39, PFDN6, PGAP2, PGGHG, PGP, PGRMC2, PHAX, PHF1, PHF11, PHF20, PHF20L1, PHF3, PIGH, PIGK, PIGS, PIGT, PIGX, PIK3CD, PIK3R1, PILRB, PIN4, PITHD1, PITPNC1, PKN1, PLAAT3, PLAAT4, PLCB2, PLEKHA1, PLEKHA3, PLEKHB2, PLEKHF1, PLRG1, PLSCR1, PMAIP1, PNKP, POLE3, POLR2A, POLR2F, POLR2G, POLR2K, POLR3GL, POMC, POP4, POR, PPID, PPIG, PPIL2, PPIL3, PPM1A, PPM1B, PPOX, PPP1R10, PPP1R12A, PPP1R15A, PPP1R18, PPP1R35, PPP1R7, PPP2R2A, PPP2R5A, PPP2R5C, PPP2R5E, PPP4R3A, PPP4R3B, PPP5C, PPP6R2, PPWD1, PRDM2, PREB, PREX1, PRF1, PRIM1, PRKAA1, PRKACB, PRKAG1, PRKAG2, PRKAR2A, PRKCB, PRKCH, PRKD2, PRKDC, PRKRA, PRKRIP1, PRKX, PRMT2, PRMT9, PRP4K, PRPF18, PRPF31, PRPF38B, PRPF8, PRPSAP1, PRR4, PRR5, PRRC2C, PRSS23, PSD4, PSENEN, PSMA1, PSMA6, PSMB1, PSMB10, PSMB4, PSMB9, PSMC4, PSMC6, PSMD1, PSMD11, PSMD13, PSMD9, PSME3IP1, PSPC1, PSTPIP1, PTAR1, PTBP3, PTEN, PTGDR, PTGER2, PTK2B, PTP4A2, PTPN1, PTPN18, PTPN2, PTPN4, PTPN7, PTPRA, PTPRC, PTPRE, PTRH1, PTS, PUF60, PUM3, PWWP2A, PXN, PYHIN1, PYURF, QSOX1, R3HCC1, R3HDM2, RAB11FIP1, RAB18, RAB1B, RAB22A, RAB24, RAB27A, RAB29, RAB33A, RAB35, RAB37, RAB5C, RAB5IF, RAB6A, RAB7A, RAB8B, RAB9A, RABEP1, RABGAP1L, RABGGTA, RABIF, RABL2B, RAC2, RAD21, RAD51C, RAD9A, RALBP1, RAMAC, RAP1B, RASAL3, RASGRP2, RASSF1, RASSF5, RB1, RBBP4, RBBP7, RBL2, RBM18, RBM25, RBM26, RBM27, RBM38, RBM39, RBM4, RBM7, RBM8A, RBMS1, RCBTB2, RCHY1, RCN2, RDX, RECQL, REEP5, REL, RELA, RESF1, REST, RETREG3, REV1, REXO2, RFC1, RFC2, RFXANK, RGS1, RHEB, RHOC, RHOF, RHOT1, RICTOR, RIDA, RIN3, RING1, RINL, RIOK3, RIPOR2, RITA1, RLIG1, RMDN3, RNF125, RNF126, RNF145, RNF149, RNF166, RNF167, RNF181, RNF187, RNF213, RNF216, RNF220, RNF4, RNF44, RNF6, RNF7, RNF8, RNFT1, RNMT, RNPEPL1, RO60, ROCK1, ROMO1, RORA, RPA2, RPA3, RPAP3, RPF1, RPP38, RPRD1A, RPS19BP1, RPS27L, RPS6KA1, RRAGA, RRAGC, RRBP1, RRP15, RRP8, RSF1, RSU1, RTCA, RTF1, RUNX3, RWDD4, RXRB, S100B, S1PR5, SAC3D1, SAMD3, SAMD9, SAMD9L, SAR1A, SAR1B, SASH3, SAYSD1, SCAMP4, SCFD1, SDAD1, SDF2, SDF4, SDHAF1, SDHAF2, SEC23B, SEC31A, SEC61G, SELENOS, SELENOT, SELPLG, SEPHS2, SEPTIN7, SERINC1, SERINC3, SERTAD1, SERTAD3, SET, SETD3, SETX, SF3B1, SF3B4, SFR1, SFSWAP, SFT2D1, SH2D1A, SH2D2A, SH3BP1, SH3BP2, SH3BP5, SH3GL1, SH3GLB1, SH3KBP1, SHISA5, SHOC2, SIGIRR, SIKE1, SIPA1, SIRT2, SIRT7, SKAP1, SKAP2, SLA, SLA2, SLAMF6, SLBP, SLC10A3, SLC25A11, SLC25A36, SLC25A39, SLC25A46, SLC35B1, SLC35B2, SLC38A2, SLC39A7, SLC44A2, SLC4A1AP, SLC66A3, SLF2, SLFN5, SLTM, SMAD2, SMAP1, SMARCA4, SMARCA5, SMARCC2, SMARCD1, SMC1A, SMC3, SMC5, SMC6, SMCHD1, SMG1, SMIM29, SMNDC1, SMUG1, SMYD3, SNAP23, SNAP29, SNAPC5, SNAPIN, SNF8, SNRK, SNRNP27, SNRNP70, SNRPB2, SNW1, SNX4, SNX6, SON, SORL1, SP140L, SPHK2, SPN, SPON2, SPRTN, SPSB3, SPTAN1, SPTBN1, SPTSSA, SQSTM1, SREK1, SREK1IP1, SRP19, SRP54, SRPRA, SRRM1, SRRM2, SRRT, SRSF10, SRSF11, SSBP3, SSH2, SSR1, ST6GALNAC6, STAG2, STAMBP, STARD3, STARD3NL, STARD7, STAT4, STAU1, STIM1, STIM2, STIP1, STK10, STK16, STK17A, STK26, STK38, STK4, STMN1, STN1, STOM, STX4, STX5, STX8, STXBP3, STYXL1, SUCLG1, SUDS3, SUGT1, SUMF2, SUMO1, SUN2, SUPT16H, SUPT20H, SUPT3H, SUPT5H, SUPT6H, SURF4, SUZ12, SVIP, SYAP1, SYNE1, SYNE2, SYNGR1, SYNRG, SYTL3, SZRD1, TACC1, TACO1, TADA3, TAF11, TAF15, TAF3, TAF6L, TAGAP, TAPBP, TAPBPL, TARS3, TAX1BP1, TBC1D17, TBCC, TBPL1, TBX21, TBXAS1, TC2N, TCEAL8, TCF25, TCIRG1, TCOF1, TCTA, TDG, TENT2, TENT5A, TERF1, TES, TEX264, TEX30, TFAM, TFDP2, TGFB1, THAP1, THAP11, THAP3, THEMIS2, THOC2, THRAP3, THUMPD1, THUMPD3, TIGIT, TIMM10B, TIMM29, TIMM44, TINF2, TIPE2, TIPRL, TLE4, TLN1, TLNRD1, TM2D1, TM2D3, TM9SF2, TMCO1, TMED1, TMED2, TMED5, TMEM106B, TMEM107, TMEM109, TMEM11, TMEM115, TMEM126B, TMEM134, TMEM138, TMEM161A, TMEM165, TMEM167A, TMEM167B, TMEM170A, TMEM179B, TMEM183A, TMEM192, TMEM203, TMEM208, TMEM218, TMEM223, TMEM250, TMEM263, TMEM50A, TMEM50B, TMEM71, TMIGD2, TMOD3, TMUB1, TMX1, TNFRSF1B, TNIK, TNIP2, TNRC6B, TOLLIP, TOMM5, TOP2B, TOPORS, TOR1A, TOR1AIP1, TOR1AIP2, TOX4, TP53I13, TP53RK, TPM4, TPMT, TPP1, TPP2, TPST2, TRA2A, TRIAP1, TRIM11, TRIM14, TRIM22, TRIM28, TRIM38, TRIP11, TRMT6, TRPT1, TRPV2, TSEN15, TSEN54, TSFM, TSLIG1, TSPAN14, TSPAN3, TSPAN31, TSPYL2, TSR2, TTC14, TTC32, TTC38, TTC9C, TUBGCP2, TUSC2, TUT4, TXK, TXN2, TXNDC17, TXNDC9, TXNIP, U2SURP, UAP1, UBA3, UBA5, UBAC2, UBALD1, UBALD2, UBE2A, UBE2D3, UBE2E3, UBE2F, UBE2G1, UBE2K, UBE2L3, UBE2N, UBE2Q2, UBE2S, UBE3A, UBLCP1, UBR2, UBXN2A, UCHL5, UCKL1, UFD1, UFL1, UFM1, UHMK1, UNC119, UNC13D, UNC50, UPF2, UPF3A, UPP1, UQCC3, UQCC4, UQCC5, URI1, USB1, USP1, USP11, USP14, USP15, USP16, USP34, USP4, USP47, USP48, UTP11, UTP3, UTRN, UVRAG, VAMP3, VAPB, VASP, VAV1, VCF2, VDAC3, VMA12, VMA21, VMP1, VPS13C, VPS16, VPS26A, VPS26B, VPS26C, VPS28, VPS36, VPS37B, VPS4B, VRK3, VTA1, WAPL, WAS, WBP11, WDR1, WDR37, WDR43, WDR45, WDR45B, WDR46, WDR74, WDR83, WHAMM, WIPF1, WIPI2, WNK1, WSB1, WTAP, XCL1, XCL2, XPA, XPC, XPO1, XRN1, YAF2, YARS1, YBEY, YJU2B, YME1L1, YPEL3, YRDC, YTHDC1, YTHDF2, YWHAZ, YY1, ZAP70, ZBED11, ZBP1, ZBTB35, ZBTB7A, ZC3H11A, ZC3H13, ZC3H7A, ZCCHC10, ZCCHC17, ZDHHC3, ZDHHC7, ZEB2, ZFAND2A, ZFAND3, ZFAND5, ZFAND6, ZFC3H1, ZFP14, ZFP36L1, ZFPL1, ZFR, ZMAT5, ZMYM5, ZNF106, ZNF138, ZNF148, ZNF195, ZNF207, ZNF226, ZNF24, ZNF292, ZNF302, ZNF33A, ZNF428, ZNF480, ZNF493, ZNF638, ZNF655, ZNF688, ZNF699, ZNF721, ZNF791, ZNF800, ZNF830, ZNF836, ZNF91, ZNRD2, ZRANB2

Column: media-3.xlsx-cytotoxic_t-Cluster-Unnamed_0
Genes (776): A1BG, AAK1, ACAP1, ACBD6, ACYP1, AIFM1, AIP, AK2, AKAP7, AKIRIN1, AKT2, AKTIP, ALAD, ANAPC16, ANKRD39, ANKRD44, ANP32E, ANTKMT, ANXA2R, AP2A2, APBA2, APBB1, APOBEC3G, ARCN1, ARID4B, ARID5B, ARIH2, ARL4C, ARL6IP1, ARLN, ARPC2, ARPC5, ARPC5L, ASB1, ASXL1, ATAD1, ATG12, ATIC, ATM, ATP5MGL, ATP6V1H, BABAM2, BAZ1B, BCAS2, BCCIP, BCL11B, BCL2L12, BCL7B, BCLAF1, BDP1, BHLHE40, BLOC1S5, BNIP3, BNIP3L, BOLA1, BOLA3, BRAT1, BRD10, BRD7, BRWD1, BTF3L4, BTN3A2, C11orf21, C11orf58, C12orf76, C15orf40, C18orf21, C19orf53, C1GALT1, C1orf174, C6orf62, CA5B, CALCOCO2, CALM3, CAMK4, CAPZA1, CARD8, CARS1, CBX7, CCDC107, CCDC167, CCDC174, CCDC186, CCDC57, CCDC88C, CCDC91, CCL5, CCND2, CCNH, CCNL1, CCSER2, CCT6A, CD2, CD28, CD3E, CD3G, CD44, CD5, CD53, CD69, CD8A, CD8B, CD96, CDC25B, CDC40, CDC42SE2, CDC73, CDIP1, CDIPT, CDK11A, CDK11B, CDK12, CDKN1B, CDKN2AIP, CDKN2D, CENPC, CENPK, CEP20, CEP350, CEP85L, CFAP36, CFAP410, CFAP97, CHCHD10, CHCHD7, CHD1, CHD2, CHD3, CHD6, CHI3L2, CHMP1B, CHORDC1, CHRAC1, CINP, CITED2, CITED4, CLDND1, CLEC2D, CLINT1, CLK1, CLK4, CLPP, CMC1, CMC2, CNOT1, CNOT4, CNOT6L, COMMD3, COPS8, COQ10B, COX19, CPA5, CPNE2, CREBRF, CRLS1, CRYZL1, CSKMT, CSRNP1, CSRP1, CTBS, CTSA, CTSD, CWC15, CWF19L2, CYCS, CYP20A1, CYREN, CZIB, DALRD3, DAZAP1, DBP, DCAF5, DCP2, DDIT3, DDX19A, DDX24, DDX39B, DDX46, DDX50, DENND2D, DESI1, DEXI, DGKZ, DHRSX, DHX29, DHX9, DIAPH1, DIP2A, DMAC2L, DMAP1, DNAJB1, DNAJB14, DNAJB9, DNAJC1, DNAJC10, DNAJC2, DNMT3A, DNTTIP2, DOCK10, DPH3, DPH5, DYNLRB1, EBNA1BP2, ECHDC2, ECI2, EEF1G, EFCAB14, EFTUD2, EGLN1, EIF2AK1, EIF2AK2, EIF2B1, EIF2D, EIF4B, ELP5, EMB, EML4, EPB41, EPC1, EPHX2, ERBIN, ERGIC3, ERICH1, ERN1, ETFA, ETS1, EXOC3, EXOC5, EXOG, EXOSC6, F8A1, FAM107B, FAM120AOS, FAM177A1, FAM24B, FAM3A, FBXO21, FBXO3, FBXO32, FCRL6, FDX1, FGFR1OP2, FIBP, FKBP3, FKBP5, FLT3LG, FMNL1, FNBP1, FSAF1, FUS, FXR1, FXYD7, FYB1, FYN, G3BP2, GALNT11, GAMT, GATA3, GBP2, GCC2, GET3, GGA1, GIMAP1, GLUD1, GMPS, GNB1L, GOLGA4, GOLM2, GORASP2, GPATCH4, GPR171, GPR18, GRAMD1A, GRAP2, GTF3C5, GZMA, GZMH, GZMK, H2AX, HACL2, HBS1L, HEMK1, HERPUD2, HLA-F, HMGN2, HMGXB4, HNRNPA3, HNRNPH3, HSBP1L1, HSD17B12, HSD17B8, IDH3B, IDI1, IDS, IER5, IFRD1, IKZF1, IL16, IL27RA, IL7R, IMP3, IPCEF1, IQGAP1, IRF2BP2, IRF9, ITGB7, ITK, ITSN2, IWS1, JAML, JOSD1, JUN, KAT6A, KDM2A, KIAA1191, KIF2A, KLC1, KLF13, KLF2, KLHDC4, KLRG1, KMT2A, KMT2E, KRABD4, KRAS, KRTCAP2, KRTCAP3, LBH, LCP2, LDLRAP1, LEF1, LEPROT, LEPROTL1, LMAN2, LRCH4, LRRN3, LSR, LTA, LTO1, LUZP1, LY9, LYAR, LYPLA1, MALT1, MAP3K11, MAPK1IP1L, MAPRE1, MAPRE2, MBD4, MBNL1, MDFIC, MED16, MED19, MEPCE, MFSD11, MGAT4A, MIA3, MIB2, MKNK1, MLLT6, MOAP1, MOB1A, MOCS2, MOGS, MPHOSPH10, MPHOSPH6, MRFAP1, MRPL14, MRPL27, MRPL33, MRPL36, MRPL41, MRPL44, MRPL47, MRPL53, MRPL55, MRPS16, MRPS18A, MRPS30, MRPS35, MRPS6, MRRF, MSL3, MT1F, MT1X, MTFP1, MTX2, MVP, MYCBP2, MYH9, MYLIP, NAA16, NACA2, NAT9, NBEAL1, NCK2, NCOR1, NCR3, NDUFA2, NDUFA5, NDUFA8, NDUFA9, NDUFB9, NDUFV1, NELFA, NELFCD, NELL2, NFATC3, NFIC, NGDN, NIFK, NIN, NIP7, NLRP1, NOL12, NOP58, NQO2, NR4A2, NSD1, NSMCE1, NTPCR, NUCLEOLIN, NUDCD3, NUDT2, NUDT21, NUDT5, NUDT9, NXT1, OCIAD1, ODC1, OGFR, ORMDL3, OSBPL8, OSTM1, OTUD1, OXNAD1, PABPC4, PAFAH1B1, PAK1IP1, PARL, PARP10, PARP8, PASK, PATL2, PAXX, PBDC1, PBRM1, PCF11, PCGF5, PCSK1N, PDE6D, PDS5A, PDXK, PER1, PEX16, PEX39, PGGHG, PGP, PHF1, PHF20L1, PHF3, PHPT1, PIK3R1, PILRB, PIN1, PIP4P1, PJA2, PLAAT4, PLEKHA3, PLEKHB1, PLIN2, PLP2, PMAIP1, PNMA1, PNO1, POLM, POLR2B, POLR2C, POLR3GL, PPID, PPM1M, PPP1R15A, PPP1R8, PPP2R5C, PPP2R5E, PPP6C, PPP6R2, PRDM2, PRDX2, PREB, PRKAA1, PRKAR1B, PRKCA, PRMT2, PRP4K, PRPF38A, PRR13, PRR5, PRRC2C, PSIP1, PSMA6, PSMC2, PSMD12, PSMD13, PSME3, PTAR1, PTGER4, PTGES2, PTGES3, PTP4A1, PTPN1, PTPN2, PTPN4, PTPRA, PTPRC, PTPRCAP, PUS3, PWP1, PWWP2A, RAB11A, RAB22A, RAD50, RALBP1, RAP1A, RASGRP2, RBL2, RBM10, RBM27, RBM33, RBM38, RBM4, RBM7, RCAN3, RCE1, REEP5, RESF1, REST, RETREG1, REV1, RFXANK, RGL4, RGS10, RIC8A, RICTOR, RINL, RIPOR2, RNF11, RNF138, RNF145, RNF167, RNF216, RNF7, RNF8, RNPEPL1, RORA, RPP21, RPS17, RPS19BP1, RRS1, RSF1, RTF2, RUNX1, RUNX3, SAE1, SAMD3, SARAF, SBDS, SCML4, SCP2, SCRN2, SDAD1, SEC23A, SELENOM, SELENOS, SERPINB6, SERTAD1, SF3B1, SFXN1, SGSM3, SH2B1, SH2D1A, SH3BP1, SH3YL1, SHARPIN, SHISA5, SHISAL2A, SHLD1, SIAH2, SIKE1, SIRPG, SKAP2, SLAMF6, SLC25A39, SLC25A45, SLC2A3, SLC35B2, SLC75A1, SLC7A6, SLC7A6OS, SLFN5, SLTM, SMARCC2, SMIM11, SMIM12, SMIM29, SMPD1, SNAPC2, SNRK, SNRNP27, SNRPN, SOCS1, SP140L, SPG21, SPHK2, SPNS3, SPRTN, SPTBN1, SQOR, SREK1IP1, SRP68, SRPRA, SRPRB, SRRT, SRSF10, SRSF2, SRSF4, SRSF7, SS18L2, SSBP3, SSBP4, SSU72, ST3GAL1, STAG2, STAT3, STAT4, STIM2, STK17B, SUCLG2, SUDS3, SUN2, SUPT16H, SUPT3H, SURF1, SYNCRIP, SYNE1, SYNE2, SYNRG, TAF3, TARS3, TBC1D4, TC2N, TCEA3, TCF7, TECR, TENT5C, TGFBR2, TGOLN2, TGS1, THAP1, THAP4, THEMIS, THRA, TLE4, TLK1, TM9SF2, TMBIM1, TMED3, TMEM106B, TMEM109, TMEM129, TMEM141, TMEM167B, TMEM203, TMEM208, TMEM222, TMEM243, TMEM250, TMEM63A, TMEM9B, TMOD3, TMPO, TMUB1, TMX2, TNFAIP3, TNFSF12, TNIK, TNRC6B, TOB1, TOPORS, TOR1A, TOR1AIP1, TPD52L2, TPGS2, TPP2, TRABD2A, TRIP11, TSC22D3, TSEN54, TSN, TSPYL1, TSPYL2, TSSC4, TSTD1, TTC14, TTC3, TUT4, TXK, TXLNG, TXNDC15, U2AF1L4, UBA3, UBALD2, UBAP1, UBE2D1, UBE2D2, UBE2D3, UBE2J2, UBE2V2, UBIAD1, UBLCP1, UBTF, UBXN4, UFL1, UGP2, UHMK1, URI1, USP1, USP39, USP48, UTP18, UTP23, UTP4, VAMP4, VPS13C, VPS4A, WAPL, WDR43, WDR54, WHAMM, WIPF1, WNK1, XPO1, XPO6, XTBD1, YEATS4, YIPF5, YRDC, YTHDC1, YWHAB, ZBED11, ZBTB24, ZBTB35, ZBTB7A, ZC3H13, ZC3H6, ZC3H8, ZC3HAV1, ZDHHC6, ZFAND1, ZFAND2A, ZFR, ZMYM5, ZNF138, ZNF24, ZNF264, ZNF33A, ZNF480, ZNF593, ZNF622, ZNF638, ZNF655, ZNF699, ZNF791, ZNF800, ZNF90, ZNHIT3

Column: media-3.xlsx-memory_t-Cluster-Unnamed_0
Genes (610): AAK1, ABCE1, ABCF2, ABTB1, ACADM, ACAP1, ACTG1, ACTN1, ACTN4, AHNAK, AIP, ALDOA, AMDHD2, AMZ2, ANKH, ANKRD13D, ANXA2R, ANXA6, AP3D1, APIP, APOL3, ARF5, ARFRP1, ARHGAP30, ARHGDIA, ARHGDIB, ARHGEF18, ARID1A, ARID4A, ARID5B, ARLN, ARMC6, ARPC1B, ARPC5, ASH1L, ASXL1, ATF7IP2, ATG3, ATP1A1, ATP2A3, ATP5PB, ATP6V0E2, BABAM2, BACC1, BATF, BCAT2, BCL11B, BET1L, BEX5, BHLHE40, BIN1, BIRC6, BNIP3, BOLA3, BORCS8, BRD8, BSG, BTG2, BUD31, C15orf61, C19orf25, C1GALT1, C6orf47, CA5B, CABIN1, CALHM2, CALM1, CALM3, CAPN2, CAPZB, CASP1, CBFA2T2, CBX1, CBX3, CBX6, CCDC107, CCDC167, CCDC85B, CCDC88C, CCDC90B, CCM2, CCNDBP1, CCZ1, CD28, CD320, CD3G, CD4, CD40LG, CD47, CD5, CD52, CD58, CD59, CD6, CD96, CDC25B, CDC42, CDKN1B, CDS2, CEP63, CERK, CETN2, CFAP97, CFL1, CHCHD2, CHIC2, CHMP2A, CHMP6, CHTF8, CISD3, CISH, CLDND1, CLTA, CMTM8, CNIH4, CNN2, COA8, COMTD1, COPZ1, COX17, CPTP, CRBN, CREBL2, CRIP1, CRLS1, CSK, CSKMT, CSNK1G2, CTSA, CYB5R1, CYFIP2, CYTH1, DCUN1D5, DCXR, DDX6, DEGS1, DENND10, DENND2D, DGCR6L, DHRS1, DIAPH1, DNAJA3, DNM2, DOK2, DPH3, DUT, DYNC1H1, DYNLT2B, EAPP, ECHDC2, EEIG1, EIF2B2, EIF2S2, EMB, EMC7, EMC9, EML3, EML4, EMP3, ENDOV, ENO2, EPB41, EPHB6, EPS8L2, ERCC5, ERN1, ESYT2, ETFRF1, ETS1, EVI2A, EVL, EXOC7, EXOSC1, EXOSC6, F8A1, FAM174C, FAM50A, FBLN5, FBXO32, FBXW2, FGD3, FLI1, FLII, FLNA, FMNL1, FTSJ1, FUT7, FXYD7, FYB1, GADD45A, GALM, GAPDH, GATA3, GBP2, GBP5, GCSAM, GDE1, GDI1, GIMAP4, GIMAP5, GIPC1, GLG1, GLRX, GNB1, GNL1, GNL3, GPKOW, GPR171, GRK2, GSTK1, GTF2F2, GTF3A, GZMK, H2AZ2, H3-3A, HAGH, HAPLN3, HAX1, HDAC3, HERPUD2, HEXIM1, HIKESHI, HK1, HMOX2, HOOK2, HOXB2, HPS1, HTATIP2, HUS1, HUWE1, IFITM1, IGBP1, IK, IKZF1, IL10RA, IL23A, IL27RA, IL2RG, IL32, IL6R, IL7R, ILK, ING5, INPP4B, INSIG2, INTS13, ISG20, ISY1, ITGB1, ITK, ITM2A, JADE2, JKAMP, JOSD1, JOSD2, JTB, KDM2A, KDSR, KLF13, KLF2, KLHL22, KLHL36, KRTCAP2, LAIR2, LAT, LDOC1, LENG8, LGALS3BP, LIX1L, LMF2, LPAR6, LRRFIP1, LSR, LTA, LTAP1, LTB, LTBP4, LYRM1, MANBAL, MAP4K1, MBNL1, MBTPS1, MCUB, MDFIC, MEA1, MECP2, MED10, MED19, MEI1, MFNG, MGAT2, MGST3, MIB2, MIEN1, MKNK1, MKNK2, MLLT6, MPC1, MPRIP, MRPL28, MRPL3, MRPL36, MRPL53, MRPL54, MRPS30, MRPS33, MT1X, MTCH1, MTCH2, MTFP1, MTIF3, MTLN, MUS81, MVP, MYH9, MYL12B, MYL6, MYLIP, NAA10, NAA20, NAGPA, NASP, NCAPH2, NCBP2AS2, NCK2, NDRG1, NDUFA13, NDUFAF4, NFATC1, NFATC2IP, NFATC3, NFRKB, NHERF1, NINJ2, NIPA2, NISCH, NLRC5, NME1-NME2, NMT2, NOL11, NOSIP, NR4A2, NSG1, NT5C, NUDT1, NUDT22, NUDT5, NUP107, NUP210, NUP62, OCIAD2, OGDH, OGFOD2, OGT, OLFM2, OPTN, P2RY8, PABPC4, PAFAH1B3, PAG1, PARK7, PARP14, PASK, PCID2, PCNA, PCSK1N, PCSK7, PDAP1, PDCD4, PDCD5, PER1, PFDN1, PFKP, PGAM1, PGP, PHF19, PI16, PIM1, PIM2, PIM3, PIP4P2, PLEC, PLEKHA1, PLK3, PMM1, PMVK, PNO1, POLR1H, PPDPF, PPIA, PPIE, PPIH, PPP1CA, PPP1R8, PPP2R2A, PPP2R5C, PREX1, PRKAR2A, PRKCA, PRKCH, PRMT9, PRNP, PRRC2A, PSMC5, PSMD6, PSMD9, PSME1, PSTPIP1, PTGER2, PTGER4, PTK2B, PTS, PXN, PYM1, RAB1B, RAC2, RAMAC, RANGRF, RASAL3, RASSF3, RASSF7, RBM22, RCBTB2, RDH11, REEP5, RETREG3, RFC4, RGS14, RHBDD2, RHOT2, RNASEH2A, RNASEH2B, RNF10, RNF125, RNF126, RNF149, RNF167, RNF213, RNF214, RNF4, RNF44, RNPEPL1, RORA, RPL41, RPP21, RRS1, RTCA, RTF1, RWDD1, S100A4, S1PR4, SCML4, SCOC, SEC22C, SEC61A1, SELENOM, SELENOT, SELPLG, SEPTIN1, SF3B2, SH2D3A, SHISA5, SHISAL2A, SIAH2, SIGIRR, SIGMAR1, SIRPG, SIRT7, SIT1, SLC25A45, SLC2A3, SLC2A4RG, SLC38A10, SLC39A10, SLC52A2, SLC75A1, SLC7A6, SLTM, SMDT1, SMG1, SMIM15, SMYD2, SNRNP35, SNRPD2, SNU13, SOCS1, SOCS3, SORBS3, SORL1, SP140, SPOCK2, SPRTN, SPSB2, SPTAN1, SRP14, SRSF3, SSBP3, SSU72, ST6GAL1, STARD7, STAT5B, STK10, STK25, STUB1, STX8, STYX, SUB1, SUGP1, SUN1, SUPT3H, SUPT5H, SUPT6H, SURF2, SURF4, SUSD3, TAPBPL, TARS1, TBC1D10C, TBC1D4, TCERG1, TCF7, TCTA, TENT5C, TEX264, TFDP1, TGIF1, TIGIT, TIMM22, TLNRD1, TMA7, TMC8, TMEM126A, TMEM147, TMEM204, TMEM223, TMEM259, TMEM60, TMEM63A, TMIGD2, TNFAIP3, TNFAIP8, TNFRSF25, TNFRSF4, TNIK, TOM1, TOMM5, TOP2B, TP53RK, TPI1, TRABD2A, TRADD, TRAF1, TRAF3IP3, TRAPPC2L, TRAT1, TRIM11, TRIM14, TRIM69, TRIM8, TRPV2, TSC2, TSLIG3C, TSPAN14, TSPYL2, TTC39C, TUBB4B, TXNDC11, UBALD2, UBE2G2, UBE2L6, UBE2N, UBE2Q2, UBL4A, UBTF, UBXN11, UCKL1, UFD1, UNC13D, UNC93B1, UQCRC2, USP10, USP20, UTP4, VASP, VCF1, VPS45, WDR1, WDR33, WDR82, WNK1, XPO6, YIF1B, YME1L1, YWHAB, YWHAE, YWHAH, YWHAQ, ZAP70, ZBP1, ZBTB25, ZC3HAV1, ZDHHC12, ZFTRAF1, ZNF331, ZNF524, ZNF581, ZNF688, ZNF699, ZNF880, ZYX
